Gene lists read by software from the paper's tables and supplementary files (Rummagene). Names were converted to human gene symbols, whatever the organism studied; row order is not kept.

Genes (1398): ABCA2, ABCA3, ABCB8, ABCG1, ABHD10, ABHD17C, ABHD2, ABHD4, ABHD8, ABLIM2, ABR, ABTB1, ACAA1, ACADM, ACADSB, ACBD4, ACBD5, ACE, ACIN1, ACLY, ACO1, ACOX1, ACTB, ACTG1, ACTN1, ACVR1B, ADAMTSL2, ADAP1, ADCY5, ADCYAP1R1, ADD1, ADGRB1, ADGRG1, ADIPOR2, ADNP, ADORA1, AGAP1, AGAP2, AGFG2, AGRN, AHCYL2, AHNAK, AHSA1, AIFM3, AK1, AK4, AKAP1, AKAP8, AKIP1, AKNA, AKR1A1, AKT3, ALDH18A1, ALDH6A1, ALKBH3, ALKBH5, AMER2, AMIGO1, AMPD2, ANK2, ANK3, ANKLE2, ANKRD10, ANKRD54, ANKS1B, ANKS3, ANKZF1, ANO3, ANO8, ANXA6, AP1S1, AP2B1, AP2M1, AP2S1, AP3D1, AP3M2, AP3S2, AP4B1, APBA1, APBA2, APC, APEH, APH1B, ARHGAP12, ARHGAP35, ARHGAP44, ARHGEF11, ARHGEF12, ARHGEF4, ARL3, ARL5B, ARL6IP1, ARMC6, ARMC9, ARNT2, ARPP21, ARRB1, ASAH1, ASCC1, ASCC2, ASF1A, ASIC1, ASNS, ASPNAT, ATG101, ATG9A, ATL1, ATP1A2, ATP1A3, ATP5F1C, ATP5MJ, ATP6V0A2, ATP6V1C1, ATP6V1E1, ATXN7L3, B2M, B3GNT2, B4GALT2, B4GALT5, B4GALT7, BACE1, BAD, BAG3, BBS1, BCAS2, BCL6, BCL7A, BICRAL, BMP1, BNIP3L, BRAT1, BRD1, BRD3, BRD3OS, BRF1, BRI3BP, BRMS1, BRSK1, BSCL2, BSDC1, BTBD3, C11orf58, C1S, C1orf198, C1orf52, C21orf91, C2orf76, C3orf18, C8orf33, CACNA1H, CACNA2D3, CACNB1, CACNG4, CACNG8, CACTIN, CACYBP, CADM3, CALCOCO1, CALM1, CALM3, CAMK2A, CAMKK1, CAMKV, CAMTA2, CANT1, CANX, CAPN5, CAPRIN2, CAPS, CASKIN2, CAVIN2, CBARP, CBX1, CBX6, CBX7, CCAR2, CCDC124, CCDC159, CCDC6, CCDC82, CCDC88C, CCDC90B, CCND3, CCNH, CCT2, CCT6A, CD22, CD83, CDC34, CDC42BPA, CDC42EP1, CDC50A, CDH5, CDK14, CDK17, CDK2AP1, CDK5, CDK5R1, CDK9, CDR2L, CDV3, CDYL2, CELF2, CELSR2, CEMIP2, CEND1, CEP170B, CERK, CFAP36, CHCHD10, CHD5, CHMP2B, CHN1, CHRNB2, CHST10, CHST15, CIART, CIRBP, CIT, CLASP1, CLCN6, CLIC4, CLIP1, CLIP2, CLIP3, CLIP4, CLSTN3, CLTA, CLTB, CLU, CLUH, CMAS, CMBL, CMC2, CMTM5, CNIH1, CNIH4, CNN3, CNOT1, CNP, CNTN2, CNTNAP1, COG1, COG7, COL9A2, COLGALT1, COPS7A, CORO1C, CORT, COX6C, CPLX1, CPLX2, CPNE6, CPQ, CRAT, CRKL, CROCC, CRTC1, CRY2, CSDE1, CSPG4, CSRNP1, CSRP1, CTIF, CTNNBIP1, CTNND2, CTSD, CTTN, CUEDC1, CUEDC2, CUL4A, CX3CL1, CXXC1, CYTH1, CYTH3, DACT3, DAG1, DAGLA, DAZAP2, DBN1, DCAF10, DCAF12, DCAF6, DDIT4, DDN, DDX17, DDX24, DDX49, DDX6, DEAF1, DEGS1, DENND11, DENND5A, DERL1, DGKD, DGKZ, DGLUCY, DHRS7, DIAPH1, DICER1, DIDO1, DIMT1, DIP2A, DIP2B, DIPK1B, DIRAS2, DKK3, DLC1, DLGAP4, DMTF1, DNAJA1, DNAJB1, DNAJC5, DNM1, DOHH, DOP1B, DPH7, DPP7, DPP8, DPYSL2, DRG2, DSCAML1, DST, DTX1, DUSP8, DYNC1H1, DYRK1A, E4F1, ECH1, ECHS1, ECPAS, EDIL3, EEF1A2, EEF1D, EEF2, EGLN2, EHD2, EHD3, EIF2AK2, EIF2B5, EIF3G, EIF4A2, EIF4ENIF1, EIF4G1, EIF5A, ELFN2, ELN, ELP1, ELP2, EMC3, EML2, EML4, ENDOV, ENO2, ENPP2, EP400, EPB41, EPB41L1, EPN2, EPRS1, EPS15, ERBIN, ERCC1, ERCC5, ERMN, ERP29, ESAM, EVL, EXTL2, EXTL3, EYA2, EZH1, FA2H, FAAP100, FADS2, FAIM2, FAM120AOS, FAM131A, FAM13A, FAM168A, FAM174A, FAM181B, FAM20B, FAM219A, FAM234A, FAM8A1, FAM91A1, FANCA, FASN, FAXC, FAXDC2, FBXL16, FBXL20, FBXO31, FBXO44, FCHO1, FCHO2, FDFT1, FEM1A, FEZ1, FGFR1, FGFR3, FHIT, FKBP1B, FKBP5, FKBP8, FKTN, FLII, FLOT2, FMC1, FMNL2, FNBP1, FOS, FRG1, FRZB, FSD1, FURIN, FUS, GABARAPL1, GABRB3, GABRG2, GAD1, GAL3ST3, GALNT18, GAP43, GAPDH, GARS1, GAS2L1, GAS6, GATAD2A, GBA2, GBF1, GDI2, GDPD5, GFUS, GID8, GIGYF2, GLT8D1, GNAL, GNAO1, GNG11, GOLGA2, GOLGA3, GOLGA7B, GOLGB1, GOLIM4, GOT1, GOT2, GP1BB, GPBP1L1, GPC1, GPCPD1, GPI, GPM6A, GPN2, GPR158, GPR88, GPRC5B, GRAMD1A, GRAMD1B, GRIA2, GRIN1, GRINA, GSG1L, GSTO1, GTF2F2, GTF3C5, GUSB, GYS1, H1-0, H1-10, H2AJ, HACD3, HADHA, HAGHL, HAPSTR1, HAX1, HCFC1R1, HCLS1, HDAC11, HDGFL2, HECA, HECTD1, HECTD3, HEG1, HELZ, HEPN1, HERC1, HEY2, HGS, HID1, HIF1A, HILPDA, HIPK1, HIPK2, HK1, HMG20A, HMG20B, HMGCS1, HMGN3, HMGXB3, HMOX2, HNRNPA3, HNRNPAB, HNRNPC, HNRNPDL, HNRNPH3, HNRNPK, HNRNPM, HNRNPUL1, HPF1, HPS4, HPS5, HRH3, HSP90AA1, HSP90B1, HSPA12A, HSPA8, HSPA9, HSPD1, HTT, HYOU1, IARS2, ICAM5, ID3, IDH2, IDI1, IDUA, IFI30, IFT140, IFT22, IGHMBP2, IGSF21, IGSF8, IK, IL17D, ILF3, IMP3, IMP4, INPP4A, INPPL1, INTS3, IP6K1, IREB2, IRF2, ISOC2, IST1, ITGA3, ITPK1, ITPR1, ITSN1, JAK1, JDP2, JMJD4, JMJD8, JOSD1, JPH3, JPH4, JUND, KARS1, KATNIP, KBTBD11, KCNA2, KCNAB1, KCNB1, KCNF1, KCNH2, KCNH3, KCNIP2, KCNJ4, KCTD10, KCTD13, KCTD17, KCTD18, KCTD2, KDM4B, KDM4C, KHSRP, KIAA0232, KIAA0513, KIAA1191, KIF1A, KIF1B, KIF1C, KIF21B, KIF3C, KIF5A, KIF5B, KIFC3, KLF13, KLF16, KLHDC8B, KLHL22, KLHL3, KLHL42, KPNA1, KREMEN1, KTN1, LACTB, LAMA5, LAMTOR4, LAPTM4A, LAPTM5, LARGE1, LARP6, LARP7, LASP1, LBR, LDB2, LDLRAD3, LDLRAD4, LEMD2, LGI3, LHFPL4, LHX6, LIMCH1, LIMK1, LIN7C, LMAN1, LMBRD1, LMF2, LMNA, LONP1, LPCAT1, LRCH4, LRRC14, LRRTM2, LSM10, LSM14A, LTBP3, LUC7L, LZTR1, LZTS1, LZTS2, LZTS3, MADD, MAFK, MAG, MAN1B1, MAN2A1, MAP1A, MAP1LC3A, MAP2K1, MAP3K11, MAP4, MAP7, MAPK1, MAPK11, MAPK4, MAPK8IP3, MAPKAPK3, MAPRE2, MAPRE3, MARCHF6, MARCKS, MARK2, MARK3, MARK4, MAST1, MAT2A, MAU2, MAX, MBD1, MBD3, MBP, MCM7, MCRS1, MCTP1, MDM4, MED11, MED13L, MED21, MED22, MED24, MEF2D, MEN1, MESD, MFF, MFN2, MFSD1, MGAT1, MGAT5, MIA2, MIA3, MIB1, MICU2, MIDEAS, MIDN, MIIP, MKLN1, MKNK2, MKRN1, MLF2, MLLT1, MLLT6, MMADHC, MMP17, MMS19, MMUT, MOB2, MON1A, MPC1, MPC2, MPHOSPH10, MRAS, MRGBP, MRPL12, MRPL18, MRPL22, MRPL38, MRPL4, MRPS14, MRPS26, MRPS34, MSMO1, MTA1, MTCH1, MTFR1L, MTIF3, MTSS1, MTSS2, MXD4, MYH9, MYL12A, MYLIP, MYO18A, MYO9A, MZF1, MZT1, NAA38, NACA, NACC1, NACC2, NADK2, NAP1L4, NAPA, NAPB, NARS1, NAT9, NCAM1, NCAN, NCOA1, NCOA5, NCS1, NDFIP1, NDRG2, NDUFA8, NDUFB1, NDUFB7, NDUFS1, NDUFS2, NDUFS7, NDUFV2, NEBL, NEDD4L, NELFB, NENF, NEURL1, NF1, NF2, NFASC, NFATC4, NFE2L1, NFIX, NFKBIA, NGRN, NHERF1, NIF3L1, NIN, NKIRAS1, NLGN2, NME3, NOP56, NOTCH2, NOTCH3, NPAS2, NR4A1, NRBP2, NRSN2, NRXN2, NSD1, NSD3, NSF, NSL1, NT5C2, NTRK3, NUCB1, NUCKS1, NUCLEOLIN, NUDC, NUDT1, NUDT3, NUMB, NUP188, NUP210, NUP62, NXPE3, OBSL1, ODC1, OGDH, OLIG1, OLIG2, ONECUT2, OPTN, OSTF1, OXSR1, P4HB, PAK2, PAK4, PAPSS1, PAQR4, PARP1, PARP10, PBXIP1, PCBP4, PCED1A, PCMT1, PDE10A, PDE1B, PDE2A, PDIA3, PDK2, PDLIM2, PDLIM4, PDLIM7, PDXP, PDZD2, PELI3, PELP1, PEMT, PER1, PER3, PEX19, PFKFB3, PFKM, PGAP3, PGM1, PGM3, PHB1, PHF20, PHF5A, PHGDH, PHLDB1, PHYHIP, PHYHIPL, PI4KA, PICALM, PIGX, PIH1D1, PIK3R2, PIM3, PIP4K2B, PIP5K1C, PITHD1, PITPNA, PITPNM2, PKD1, PKIA, PKN2, PLA2G12A, PLA2G15, PLCG1, PLD3, PLEKHA5, PLEKHO2, PLK2, PLPPR2, PMP22, PMPCA, PNISR, PNN, PODXL2, POLDIP2, POLDIP3, POLE3, POLR1G, POLR2A, POLR2J, POLR3E, POR, POU6F1, PPAN, PPARA, PPIG, PPIP5K2, PPM1F, PPME1, PPP1CC, PPP1R12B, PPP1R16B, PPP1R1A, PPP1R3E, PPP1R7, PPP2CA, PPP2R5B, PPP3CA, PPP3R1, PREB, PREX1, PRICKLE2, PRKAB1, PRKAR1A, PRKAR2B, PRKCD, PRKCE, PRKCSH, PRKD1, PRNP, PRPF8, PRRC1, PRRT2, PRUNE2, PSD3, PSEN2, PSIP1, PSMA7, PSMB10, PSMB4, PSMB6, PSMB7, PSMC5, PSMD4, PSMD9, PTBP1, PTGES3, PTOV1, PTP4A2, PTPN18, PTPN23, PTPN5, PTPRA, PTPRD, PTPRF, PUM1, PXN, QKI, R3HDM2, RAB10, RAB11B, RAB11FIP3, RAB11FIP5, RAB22A, RAB2A, RAB35, RAB3A, RAB40C, RAB4B, RAB5A, RAB7A, RABGAP1, RABGGTA, RABL3, RABL6, RAD21, RAD23B, RAI1, RALA, RALGPS1, RAMP2, RANGAP1, RAP1GAP, RAPGEF1, RAPGEFL1, RASA2, RASL10B, RBFA, RBFOX1, RBFOX3, RBM17, RBM25, RBM26, RBM38, RBM5, RC3H2, RCAN2, RCN2, REEP2, REEP5, RELL2, RETREG1, REV3L, REXO1, RFC4, RFX5, RFXANK, RHBDD2, RHOA, RHOB, RHOU, RHPN1, RIC8B, RIDA, RILPL1, RIMS3, RIN1, RMND5A, RMND5B, RMP64, RNF112, RNF115, RNF126, RNF13, RNF14, RNF187, RNF213, RNF220, RNF7, RNMT, RNPEPL1, RPL15, RPL27A, RPN2, RPP38, RPS12, RPS16, RPS17, RPS5, RPS6KA1, RPS6KA2, RPS6KB2, RPS6KL1, RSRC2, RTCB, RTF1, RTF2, RTL10, RTP5, RUFY1, RUNDC3A, RUVBL1, RXRA, RXRG, SALL1, SAMD4A, SAMM50, SARNP, SART3, SBNO2, SCAF1, SCAMP3, SCAMP5, SCN2B, SCN4B, SCRIB, SCRN1, SDCBP2, SDF4, SDHAF4, SEC14L2, SEC23A, SEC61A1, SECISBP2L, SELENOI, SELENON, SELENOP, SEMA6A, SENP5, SEPTIN4, SERINC1, SERP1, SESN3, SETD5, SF3A3, SF3B1, SF3B3, SFT2D1, SGMS1, SGSM2, SGTA, SH2B1, SH3BGRL3, SH3GL1, SH3PXD2A, SHANK3, SHARPIN, SHTN1, SKI, SLC16A1, SLC18B1, SLC1A2, SLC1A3, SLC22A17, SLC24A2, SLC24A3, SLC25A36, SLC25A42, SLC35A1, SLC35E2B, SLC38A7, SLC39A1, SLC39A14, SLC39A6, SLC3A1, SLC43A2, SLC44A2, SLC45A1, SLC48A1, SLC4A4, SLC5A6, SLC66A1, SLC6A1, SLC6A17, SLC7A1, SLC7A11, SLC7A14, SLC9A1, SLC9A8, SLCO2B1, SLIT2, SMARCA2, SMARCB1, SMG1, SMOX, SMPD3, SNAP23, SNAP25, SNAP47, SNAP91, SND1, SNRNP70, SNRPA, SNUPN, SNX17, SNX21, SNX33, SNX6, SORBS3, SOX9, SPACA9, SPART, SPATA2, SPCS1, SPCS3, SPECC1L, SPEG, SPEN, SPG7, SPON1, SPOUT1, SPPL2B, SPRED1, SPRED2, SPRY4, SPRYD3, SPTAN1, SPTB, SPTLC2, SQSTM1, SRP14, SRP54, SRP68, SRP9, SRPK2, SRRM2, SRRM3, SRRT, SRSF3, SRSF5, SRSF9, SS18, SSBP2, SSNA1, SSPN, SSRP1, ST3GAL3, STAC2, STARD3, STARD3NL, STARD7, STARD9, STAU1, STAU2, STK36, STK38, STOML1, STOX2, STRN4, STX16, STX1B, STX8, SUFU, SUGP2, SULF2, SUMF2, SUPT16H, SUPT20H, SUPT6H, SV2A, SVOP, SYNE1, SYT1, SYT13, SYT3, SZT2, TAB2, TADA2B, TADA3, TAF7, TAOK2, TAPT1, TASOR2, TBC1D1, TBC1D10A, TBC1D10B, TBC1D13, TBC1D14, TBC1D22A, TBC1D5, TBL1XR1, TBL3, TCERG1, TCF25, TCF3, TCP11L1, TDRP, TECPR1, TECPR2, TENM2, TESK1, TF, TGFA, THRAP3, THY1, TICAM1, TIMM10B, TIMM17A, TIMMDC1, TJAP1, TJP2, TLCD3B, TLE5, TLN1, TLN2, TM9SF4, TMBIM1, TMBIM6, TMED7, TMEM121, TMEM123, TMEM126B, TMEM127, TMEM130, TMEM132B, TMEM140, TMEM147, TMEM150A, TMEM151A, TMEM161A, TMEM168, TMEM170A, TMEM175, TMEM204, TMEM38A, TMEM59L, TMEM94, TMEM9B, TMUB2, TNFRSF14, TNFRSF1A, TNFRSF1B, TNFSF12, TNIK, TNKS2, TNR, TNRC18, TOB1, TOLLIP, TOM1L2, TOMM20, TOMM5, TOMM6, TOMM70, TP53BP1, TPM3, TPP1, TPST2, TRANK1, TRIB2, TRIM3, TRIM65, TRIP6, TRMT2A, TRMU, TRUB2, TSC22D1, TSC22D4, TSPYL1, TSPYL4, TTBK1, TTC7A, TTC7B, TTC9C, TTYH1, TUBB4A, TWF2, TXNIP, TXNRD1, TYK2, U2AF2, UBA6, UBAC2, UBAP1, UBE2D4, UBE3C, UBE4A, UBL3, UBN1, UBOX5, UBR3, UBR7, UBTF, UBXN7, UHMK1, ULK1, UNKL, UPF1, UQCC1, UQCR11, UQCRC2, USF1, USP19, USP47, USP5, UTRN, VAT1, VCP, VOPP1, VPS26B, VPS33B, VPS35L, VPS37C, VPS39, VSIR, WDR1, WDR45B, WDR47, WDR48, WDR81, WDR82, WDR83OS, WIPI2, WSB2, WWP2, WWTR1, XAB2, XPO5, XPO7, XRCC6, XYLT2, YIF1A, YPEL2, YPEL5, YTHDC2, YTHDF3, YWHAB, YWHAG, YWHAH, ZACN, ZBTB17, ZBTB4, ZBTB47, ZBTB7B, ZC3H11A, ZC3H12C, ZC3H7A, ZC3H7B, ZCCHC17, ZCCHC24, ZDHHC2, ZDHHC4, ZFAND3, ZFAND5, ZFP1, ZFP36L1, ZFP36L2, ZFP91, ZFYVE26, ZGLP1, ZMAT3, ZMIZ1, ZNF213, ZNF22, ZNF224, ZNF280D, ZNF365, ZNF414, ZNF441, ZNF444, ZNF496, ZNF516, ZNF598, ZNF710, ZNF721, ZNF768, ZNF84, ZNF862, ZNRF3, ZZEF1
Column: 41467_2020_20087_MOESM11_ESM.xlsx-Supplementary_Data_8B-MohammadiVg_BRNCDT
Caption: S-LDSC. We determined that the non-coding annotations retained the bulk of the overall signals (**8**)  Supplementary Dataset 8

Genes (1398): AAAS, AAGAB, AARS1, AARSD1, ABCA2, ABCB10, ABCB8, ABCB9, ABCC5, ABCD4, ABHD10, ABHD18, ABHD2, ABHD4, ACAA1, ACAT2, ACBD3, ACBD5, ACD, ACLY, ACOX1, ACTB, ACTR1A, ACTR5, ACVR1B, ACVR2B, ADAM11, ADAM23, ADAMTS1, ADCY9, ADD1, ADGRB1, ADGRL1, ADNP, ADORA1, ADORA2A, AGAP1, AGAP2, AGPAT5, AGRN, AHCYL1, AHDC1, AK1, AKAP8, AKIRIN2, ALDH5A1, ALKBH5, AMER2, AMER3, AMPD2, AMZ2, ANGEL1, ANK2, ANK3, ANKFY1, ANKLE2, ANKRD13B, ANKRD17, ANKRD46, ANKRD49, ANKRD52, ANKRD6, ANKS1A, ANKS3, ANKZF1, ANP32E, AP1G2, AP2B1, AP2M1, AP3D1, AP3M1, AP5B1, APBA1, APBA2, APBA3, APH1A, APLP2, APMAP, APPBP2, APPL1, ARB2A, ARF3, ARFGAP1, ARFGAP2, ARGLU1, ARHGAP21, ARHGAP23, ARHGAP35, ARHGAP44, ARHGDIG, ARHGEF17, ARHGEF2, ARHGEF25, ARHGEF7, ARK2N, ARL1, ARL5A, ARL6IP5, ARNT2, ARRB1, ASB1, ASIC1, ASPNAT, ASXL1, ATF7, ATG101, ATG16L1, ATM, ATOSB, ATP13A2, ATP1A1, ATP1A2, ATP1A3, ATP1B2, ATP2A2, ATP2B1, ATP2B2, ATP2C1, ATP5MJ, ATP6V1E1, ATP9A, ATRN, ATXN1L, ATXN7L3, AVPI1, AZIN1, B3GALNT1, B4GALNT1, B4GALT2, B4GALT5, BANF1, BBS1, BCAR1, BCKDK, BCL6, BCL9L, BDP1, BHLHE22, BICRA, BIRC6, BOP1, BRD1, BRD3, BRD3OS, BRD4, BRF1, BRINP1, BRMS1, BROX, BRSK1, BSCL2, BSPRY, BTBD9, BTG2, BTRC, BUB3, C18orf21, C19orf12, C1orf52, C22orf39, C2orf68, C3orf18, CA10, CACNA1G, CACNB4, CACYBP, CADM3, CALCOCO1, CALM1, CALM2, CALM3, CALN1, CAMK1, CAMK2A, CAMK2G, CAMSAP2, CAMTA2, CANX, CAPN10, CARNS1, CASP3, CASP9, CBLL1, CBLN3, CBR4, CBX1, CBX6, CBX7, CBY1, CC2D1A, CCAR2, CCDC124, CCDC149, CCDC184, CCND3, CCNH, CCNP, CCT4, CCT6A, CD2AP, CD2BP2, CD320, CD82, CDAN1, CDC37L1, CDC42BPB, CDC50A, CDH22, CDK13, CDK5R1, CDK9, CDKN1B, CDR2L, CEBPG, CELF1, CEND1, CEP120, CEP131, CEP350, CERS6, CES2, CFAP36, CHD4, CHD5, CHD6, CHFR, CHID1, CHKA, CHMP6, CHP1, CHPF, CHST2, CIAO1, CIART, CIBAR1, CIPC, CIRBP, CIT, CITED2, CIZ1, CKB, CLASP1, CLASP2, CLDN9, CLEC16A, CLEC3B, CLIP1, CLIP2, CLIP3, CLSTN1, CLTA, CLTB, CLU, CMAS, CMPK1, CMTR1, CNNM3, CNP, CNRIP1, CNTFR, COG1, COG7, COQ4, COQ8B, COX4I1, COX6C, COX7A2L, CPEB4, CPSF4, CPSF7, CRAT, CREBZF, CRIP3, CRK, CRKL, CRMP1, CRY2, CRYAB, CSDE1, CSNK2A1, CSPG5, CSRNP1, CSTF2T, CTNNBIP1, CTNND1, CTNND2, CTSD, CTU1, CUEDC2, CUX1, CXXC1, CYB561D1, CYB5B, CYFIP2, CYGB, DAB2IP, DACT3, DAG1, DALRD3, DAZAP2, DBN1, DBNDD2, DCAF11, DCAF15, DCAF8, DCUN1D2, DDAH1, DDB2, DDIT4, DDX1, DDX17, DDX24, DDX47, DDX49, DEAF1, DEF8, DEGS1, DEK, DENND11, DENND2B, DERL1, DGAT1, DGCR6L, DHTKD1, DHX29, DHX8, DIABLO, DIAPH1, DICER1, DIDO1, DIRAS2, DIS3, DKK3, DLAT, DLG4, DLGAP1, DLGAP4, DLK2, DMTN, DNAJA1, DNAJA3, DNAJB5, DNAJB6, DNAJC5, DNAJC6, DNASE1, DOCK3, DOK4, DPAGT1, DPH3, DPYSL2, DPYSL3, DR1, DRC5, DST, DTD1, DTX1, DUS1L, DUSP26, DUSP3, DVL2, DYNC1H1, DYNC1LI2, DZIP1, EAPP, EDEM2, EEF2, EEF2K, EFR3A, EGFL7, EHBP1, EHD1, EHMT1, EIF3G, EIF4EBP2, EIF4G1, EIF5A, EIF5B, EIPR1, ELAVL3, ELMO1, ELMO2, ELMOD1, ELOA, ELOF1, ELOVL5, EMC3, EML4, ENKD1, ENO2, ENPP2, ENTPD1, ENTR1, ENY2, EPB41L1, EPB41L2, EPM2AIP1, EPN2, EPS8, ERAL1, ERC1, ERO1A, ERRFI1, ETV1, EVL, EXOSC8, EXTL3, EZH1, FAF2, FAM120A, FAM120AOS, FAM131A, FAM131B, FAM168A, FAM169A, FAM174C, FAM177A1, FAM181B, FAM219A, FAM241B, FAM91A1, FBRSL1, FBXL16, FBXL20, FBXO21, FBXO22, FBXO28, FBXO44, FBXW2, FCSK, FEM1B, FGF9, FGFR1, FHIP2A, FKBP1A, FLII, FMC1, FMN2, FNDC10, FNDC4, FNDC5, FOCAD, FOSL2, FOXJ3, FRMD8, FSD1, FUCA2, FUS, G3BP2, GABARAPL1, GAD1, GAPDH, GAREM2, GARS1, GATAD2A, GATD1, GBA2, GBF1, GCC1, GDPD5, GEMIN4, GFOD2, GGA2, GGT7, GHITM, GIGYF1, GK5, GLIS2, GLO1, GLRX3, GLS2, GLT8D1, GLYR1, GNA11, GNAO1, GNAZ, GNPAT, GNPTG, GOLGA2, GOPC, GORASP1, GOSR1, GOT1, GP1BB, GPAA1, GPAT4, GPATCH8, GPI, GPM6A, GPN1, GPN2, GPR176, GPR37L1, GPS2, GRAMD1A, GRAMD4, GRID2, GRIN1, GRINA, GRN, GSK3B, GSTO1, GTF2A1, GTF2F2, GTF2H3, GTF3C1, GUCD1, H1-0, HACD3, HADHA, HARS1, HBP1, HCFC1R1, HDAC3, HDAC5, HDHD5, HDLBP, HEATR5B, HECA, HECTD1, HECTD3, HECTD4, HEPN1, HERC1, HERC3, HEXA, HEXIM1, HGS, HID1, HIKESHI, HIP1, HIPK1, HK1, HMBOX1, HMG20A, HNRNPA1, HNRNPA3, HNRNPC, HNRNPDL, HNRNPH3, HNRNPK, HNRNPM, HOMER3, HOOK2, HPCAL1, HPF1, HRAS, HSBP1, HSD17B11, HSD17B4, HSP90AA1, HSPA12A, HTT, IFFO1, IFFO2, IFNGR2, IFT172, IFT80, IKZF5, ILF3, ILRUN, IMMT, INA, INCENP, INHA, INPP5J, IP6K1, IPO13, IPO5, IRF2BP1, IRF2BPL, ISYNA1, ITPR1, ITSN1, JADE2, JAG2, JARID2, JDP2, JMJD1C, JMJD8, JMY, JOSD1, JPH1, JPH3, KATNB1, KCNB1, KCNH1, KCNJ9, KCNK12, KCTD13, KCTD17, KCTD2, KCTD20, KCTD8, KDM4A, KDM4B, KIAA0232, KIAA1191, KIAA2013, KIF1A, KIF1B, KIF21A, KIFBP, KLC1, KLC2, KLF9, KLHDC3, KLHL12, KLHL21, KLHL3, KMT2A, KMT2E, KTN1, KXD1, LAMTOR5, LANCL1, LARGE1, LARP4B, LARP7, LASP1, LCAT, LETMD1, LGMN, LHFPL4, LIMA1, LMTK2, LNPEP, LPGAT1, LRFN4, LRRC4, LSM11, LSM14A, LSM5, LTAP1, MAD1L1, MAD2L1BP, MALT1, MAN1A2, MAN2A2, MAN2B1, MANSC1, MAP2, MAP2K1, MAP2K2, MAP3K11, MAP3K12, MAP3K4, MAP4, MAP4K4, MAP7, MAP7D1, MAPK10, MAPK3, MAPK8IP3, MAPRE3, MARCKS, MARK3, MAST1, MAU2, MB21D2, MBD1, MBD2, MBD3, MBP, MCM7, MED13L, MED15, MED22, MEF2A, MEF2D, MEPCE, MESP1, METAP2, METTL17, METTL3, MFF, MGLL, MICAL3, MIEF1, MKNK2, MKRN1, MLC1, MLEC, MLLT1, MLLT11, MLLT6, MLXIP, MMP24, MOAP1, MOB2, MOB3A, MPC2, MPDU1, MPI, MRAS, MRPL22, MRPL4, MRPL52, MRPS2, MRPS25, MRPS27, MRPS31, MRPS33, MRPS34, MSI2, MSMO1, MTA1, MTCH1, MTCL2, MTMR4, MTOR, MTSS2, MTUS1, MUS81, MUTYH, MYH10, MYH9, MYL12A, MYO10, MYO1D, MYO5C, MYT1, NAA16, NAA38, NAB2, NACA, NACAD, NACC1, NACC2, NAGK, NAGPA, NAP1L1, NARS1, NASP, NAV3, NCAM1, NCBP2, NCKIPSD, NCOA1, NCOA5, NDFIP1, NDRG2, NDST2, NDUFA7, NDUFA8, NDUFB7, NDUFS2, NDUFS4, NDUFS8, NDUFV2, NECAP1, NEO1, NEURL4, NF2, NFAT5, NFE2L1, NFIX, NFKBIA, NGRN, NHLRC2, NISCH, NKTR, NLE1, NLGN2, NLRX1, NME3, NOC2L, NOTCH3, NOXO1, NPTN, NR1D2, NR4A1, NRIP2, NRSN2, NRXN1, NRXN2, NSD1, NSD3, NT5C3A, NUBP2, NUCKS1, NUDC, NUDT16, NUDT3, NUDT5, NUDT6, NUMA1, NUP133, NUP153, NUP205, NUP210, NUP58, NXF1, ODF2, OGA, OGDH, OGFOD3, OPTN, OSBPL7, OSBPL9, P2RY11, P3H4, PAG1, PAN2, PANK4, PAPSS1, PARP1, PATZ1, PBXIP1, PCCA, PCED1A, PCMT1, PCNA, PCNP, PCNT, PCNX3, PCSK7, PCYOX1L, PDCD4, PDHX, PDPK1, PELI1, PELP1, PER1, PER2, PEX10, PEX26, PFKM, PGAP2, PGLS, PGM2L1, PHAF1, PHAX, PHC2, PHF11, PHF2, PHLDA3, PI4K2A, PI4KA, PI4KB, PICALM, PIGH, PIK3CB, PIK3R2, PIKFYVE, PINK1, PINX1, PIP4K2B, PITHD1, PITPNA, PITPNB, PKD1, PLA2G15, PLCXD3, PLEKHB2, PLEKHG3, PLXNA2, PLXNB1, PMP22, PMPCA, PMVK, PNISR, PNMA1, PNN, PNP, POLDIP2, POLDIP3, POLE3, POLR1G, POLR3F, POMGNT2, PON2, POU6F1, PPID, PPIH, PPM1G, PPM1H, PPME1, PPOX, PPP1R37, PPP1R9A, PPP2CA, PPP3CA, PPT1, PPTC7, PRDM2, PRDM4, PRDX2, PREB, PRELID3B, PREP, PRKACB, PRKAR1A, PROSER1, PRP4K, PRPF19, PRPF3, PRPF31, PRPF38A, PRPF8, PSD2, PSEN1, PSMA4, PSMB3, PSMB4, PSMB6, PSMC5, PSMD11, PSMD3, PSMD4, PSMD5, PSMD9, PSME3IP1, PSPC1, PTAR1, PTBP2, PTEN, PTGES2, PTOV1, PUM1, PUM2, PVR, QARS1, QPCTL, QTRT1, R3HDM1, R3HDM4, RAB11B, RAB11FIP5, RAB1B, RAB30, RAB3A, RAB3GAP1, RAB4B, RAB5B, RAB5C, RAB8A, RABL6, RAD21, RAD23B, RADIL, RAE1, RAF1, RALGPS2, RALYL, RAN, RARG, RARS2, RASL11B, RASSF4, RBBP6, RBFOX2, RBFOX3, RBM12, RBM17, RBM18, RBM25, RBM33, RBM38, RBM5, RC3H1, RCN2, REEP2, RELN, REPIN1, RERE, RETREG3, RFX1, RFX3, RGS7, RHOA, RHOT2, RIC8A, RIMKLB, RIN1, RMND5A, RMND5B, RNF14, RNF145, RNF175, RNF181, RNF19B, RNF20, RNF220, RNF24, RNFT2, RNPC3, RNPEPL1, ROM1, RPL15, RPL22, RPL27A, RPS12, RPS16, RPS17, RPS21, RPS5, RPS6KB2, RPTOR, RRBP1, RRP1, RTCA, RTCB, RTEL1, RTF1, RTF2, RTN1, RUFY1, RUFY3, RUNX1T1, RUSC2, S100PBP, S1PR1, SAFB2, SAR1B, SARAF, SARM1, SARNP, SART3, SBK1, SCAF1, SCAMP3, SCAMP5, SCCPDH, SCD5, SCHIP1, SCN2B, SCN8A, SCRN1, SDHAF1, SEC13, SEC16A, SEH1L, SELENOP, SEPTIN4, SERINC1, SERPINE2, SETD1A, SETD5, SETD7, SEZ6, SF1, SF3A1, SF3A3, SF3B1, SFXN1, SGCB, SGTA, SH2B1, SH3BGRL3, SH3PXD2A, SHANK1, SHANK3, SHARPIN, SHPRH, SIPA1L3, SKP1, SLC12A5, SLC12A6, SLC16A14, SLC17A7, SLC1A3, SLC1A6, SLC22A17, SLC22A5, SLC25A10, SLC25A22, SLC25A42, SLC29A2, SLC2A1, SLC30A9, SLC35B2, SLC35B3, SLC35F6, SLC38A1, SLC39A10, SLC39A3, SLC44A1, SLC44A2, SLC52A2, SLC6A1, SLC7A6, SLC8A2, SMARCA2, SMARCA4, SMARCAD1, SMG7, SMIM29, SMURF1, SMYD5, SNAP25, SNAP47, SNAPC2, SNAPIN, SNF8, SNN, SNRNP200, SNRPA1, SNRPD3, SNW1, SNX13, SNX15, SOCS7, SOX10, SOX12, SOX15, SPACA6, SPATS2L, SPEN, SPHK2, SPRED1, SPRYD7, SPSB3, SPTAN1, SPTBN2, SREBF2, SRP14, SRP54, SRP68, SRRM2, SRRM4, SRSF2, SRSF3, SRSF4, SRSF5, SRSF9, SS18L1, SSBP2, SSH1, SSNA1, SSU72, ST3GAL3, ST3GAL4, STARD7, STAT3, STAU2, STIMATE, STK4, STK40, STRADA, STUM, STX1B, STX3, STXBP1, SUCLA2, SUDS3, SUN2, SUPT16H, SUPT20H, SUPT5H, SURF2, SURF4, SUSD6, SV2A, SV2B, SYNGR2, TAB2, TADA1, TADA2A, TAF11, TAF6, TAGLN3, TAOK1, TAOK2, TAOK3, TATDN2, TBC1D10B, TBC1D17, TBC1D5, TBC1D9, TBC1D9B, TBL2, TCERG1, TCTA, TEF, TFG, TGFBRAP1, THAP4, THRA, TIMM10B, TIMM17A, TIMMDC1, TJAP1, TKT, TLCD3A, TLCD3B, TLCD4, TLE1, TLE5, TM9SF4, TMBIM1, TMBIM6, TMCC2, TMED4, TMEM144, TMEM14A, TMEM150A, TMEM151B, TMEM161A, TMEM161B, TMEM165, TMEM167A, TMEM170B, TMEM181, TMEM222, TMEM229B, TMEM94, TMOD2, TMUB2, TNFSF12, TNK1, TNKS2, TNPO3, TNRC18, TOB1, TOB2, TOLLIP, TOMM22, TOMM6, TOPBP1, TPCN1, TPM3, TPP1, TPR, TRAF2, TRAK1, TRAPPC14, TRIM13, TRIM2, TRIM28, TRIM3, TRIM37, TRIO, TRMT6, TRRAP, TRUB2, TSC22D1, TSEN34, TSFM, TSPAN13, TSPYL1, TSPYL4, TSSC4, TTC13, TTC17, TTYH1, TTYH3, TUBB3, TUBB4A, TUBG2, TUBGCP2, TWF2, TXNDC11, TXNIP, TXNL1, TXNRD1, TYRO3, U2AF2, UBAP1, UBAP2, UBE2H, UBE2I, UBE2L6, UBE2QL1, UBE2V1, UBE2Z, UBE3C, UBE4B, UBL3, UBOX5, UBR3, UBR4, UBR7, UBTD2, UBXN1, UBXN4, UBXN7, UFD1, UHMK1, UNCX, UNK, UQCR11, UQCRC2, URGCP, URM1, UROD, USF1, USP21, USP24, USP28, UVRAG, VAMP3, VCF1, VCP, VKORC1, VMA12, VPS26A, VPS26B, VPS39, VPS4A, VPS8, VRK3, VSTM2L, VWA1, VWF, WBP11, WBP1L, WDCP, WDFY1, WDR24, WDR26, WDR45B, WDR47, WDR48, WDR82, WDR83OS, WHAMM, WIZ, WLS, XAB2, XPO1, XPO5, XRN1, YARS1, YIF1A, YIF1B, YIPF4, YKT6, YPEL5, YTHDF1, YWHAG, YWHAH, ZACN, ZBED11, ZBTB14, ZBTB17, ZBTB18, ZBTB20, ZBTB4, ZBTB47, ZC3H11A, ZC3H3, ZC3H7A, ZC3H7B, ZC3HC1, ZCCHC2, ZCCHC24, ZCCHC9, ZDHHC14, ZDHHC5, ZER1, ZFAND3, ZFAND5, ZFP91, ZFTRAF1, ZFYVE28, ZGPAT, ZHX3, ZIC2, ZKSCAN1, ZMYND8, ZNF106, ZNF12, ZNF22, ZNF24, ZNF263, ZNF282, ZNF316, ZNF337, ZNF343, ZNF358, ZNF385A, ZNF395, ZNF444, ZNF446, ZNF506, ZNF517, ZNF521, ZNF579, ZNF587, ZNF639, ZNF644, ZNF646, ZNF653, ZNF671, ZNF76, ZNF768, ZNF777, ZNF784, ZNF787, ZNF791, ZNF793, ZNF875, ZNFX1, ZNRF1, ZSWIM8, ZYG11B, ZYX
Column: 41467_2020_20087_MOESM11_ESM.xlsx-Supplementary_Data_8B-MohammadiVg_BRNCHA
Caption: S-LDSC. We determined that the non-coding annotations retained the bulk of the overall signals (**8**)  Supplementary Dataset 8

Paper: PMC7721881 (part 62 of 81)
